Paper: PMC7603320
Gene lists read by software from the paper's tables and supplementary files (Rummagene). Names were converted to human gene symbols, whatever the organism studied; row order is not kept.

Column: 41598_2020_75596_MOESM2_ESM.xlsx-supple_table_2-Unnamed_1
Caption: Technologies, Inc., Seattle, WA, USA procedure was performed (probe set described in Supplementary Table **1**)  Supplementary Information 2
Genes (100): MUSK JAK2 ERBB4 NTRK3 BMX NRG1 FER EPHA2 KDM2A TEK ROR2 ROR1 ABL1 RAF1 ARAF CSF1R CD74 NRG2 LYN FLT4 ROS1 EPHA1 BLK KIT MET PTK2B TYK2 ZAP70 FYN DDR2 EPHA3 MERTK EPHA10 LTK KDM3B TNK2 BTK EPHA6 IGF1R EPHB4 PTK7 STYK1 KDR LCK FLT3 FGR FGFR3 INSRR NTRK1 ABL2 DDR1 EPHB3 ERBB3 EPHA8 PDGFRA LMTK1 INSR SYK AKT2 PDGFRB HCK EPHA5 EPHB6 RYK ITK YES1 FRK SRMS FGFR2 FGFR4 EGFR EPHB2 ERBB2 KDM5C NTRK2 FGFR1 JAK1 AXL EPHB1 BRAF ALK TIE1 CSK FES TEC LMTK3 EPHA7 TNK1 FLT1 SRC TYRO3 EPHA4 LMTK2 TXK MST1R JAK3 PTK6 RET MATK PTK2
